Paper: PMC7662270
Gene lists read by software from the paper's tables and supplementary files (Rummagene). Names were converted to human gene symbols, whatever the organism studied; row order is not kept.

Column: ijms-21-07992.nxml--Hours
Caption: within FOS, FOSB, LSMEM1, PPP1R10, WDR47, EGR1, NR4A2, and MLF1 genes, in 1–16 regions (**Table 4**)  Prediction of G-quadruplexes within early response genes’ DNAFOSFOSBLSMEM1PPP1R10WDR47MLF1
Genes (12): HIVEP2 KITLG NMI GCNT1 AGGF1 IL1A GIMAP2 DEPP1 SAMD9L PLA2G4C TFPI2 TRAF1

Column: ijms-21-07992.nxml--Sequence_Definition
Caption: within FOS, FOSB, LSMEM1, PPP1R10, WDR47, EGR1, NR4A2, and MLF1 genes, in 1–16 regions (**Table 4**)  Prediction of G-quadruplexes within early response genes’ DNAFOSFOSBLSMEM1PPP1R10WDR47MLF1
Genes (6): PPP1R10 FOSB LSMEM1 MLF1 FOS WDR47
